Source: Rummagene, which extracts columns of genes from supplementary tables. Genes are given as human symbols even where the study used another organism, and not in the table's order.

Genes (5): CXCL10 IL10 IL17A IL2 IL4
Column: v1.xml-Table_4-Analyte_pg_mL

Paper: PMC13724492
